Paper: PMC7077928
Source: Rummagene, which extracts columns of genes from supplementary tables. Genes are given as human symbols even where the study used another organism, and not in the table's order.

Column: 43032_2019_95_MOESM3_ESM.xls-Up_geen-AccID
Caption: (XLS 98 kb)
Genes (103): ACKR1, ACRBP, ADARB2, ARHGAP40, ARHGDIB, ASB12, BMP10, BOLA2, C10orf95, C17orf114, CA6, CAPN11, CARD11, CBLL2, CD80, CDKL4, CFHR5, COX8A, CPT1B, CYP19A1, CYP3A7-CYP3A51P, DIRAS2, DKK4, EDNRA, EIF4EBP3, EPHA3, EPHA7, EPHB1, ERG, F8A3, FAM78B, FGF23, FGF6, FLT1, FLT3, FPGT-TNNI3K, GJA9, GLDN, GNA15, GPR132, GRIN2A, H2AC13, HBA1, HLA-DRB1, HNF1B, HOOK1, HSD17B13, HSD3B1, HSFX4, IDI2, IL21R, KCNJ5, KCNJ6, KCNK18, KDR, LAPTM5, LEP, LYLDT1, MANSC1, MLN, MMP1, MRGPRE, NDUFS5, NTRK1, NTRK3, OR2M5, OR2S2, PAX5, PCDHB16, PDIA2, PEAK3, PLAC8L1, PLPPR3, PREX2, PRKN, PTCHD4, PTPRD, PXT1, RADX, RDH16, RET, RNF225, S100A9, SCGB1D2, SERF1B, SMIM26, SMO, SOCS1, SPEM2, SPTA1, TAC3, TBC1D8B, TMEM156, TMEM213, TMPRSS2, TNIK, TSHR, TSPAN5, USP50, VMO1, WT1, ZNF32, ZNF593OS

Column: 43032_2019_95_MOESM3_ESM.xls-Up_geen-symbol
Caption: (XLS 98 kb)
Genes (93): ACKR1, ACRBP, ADARB2, ARHGAP40, ARHGDIB, ASB12, BMP10, CAPN11, CARD11, CBLL2, CD80, CDKL4, CFHR5, COX8A, CPT1B, CYP19A1, CYP3A7-CYP3A51P, DIRAS2, DKK4, EDNRA, EIF4EBP3, EPHA3, EPHA7, EPHB1, ERG, F8A3, FAM78B, FGF23, FGF6, FLT1, FLT3, FPGT-TNNI3K, GJA9, GLDN, GNA15, GPR132, GRIN2A, HLA-DRB1, HNF1B, HOOK1, HSD17B13, IDI2, IL21R, KCNJ5, KCNJ6, KCNK18, KDR, LAPTM5, LEP, LYLDT1, MLN, MMP1, MRGPRE, NDUFS5, NTRK1, NTRK3, OR2M5, OR2S2, PAX5, PCDHB16, PDIA2, PEAK3, PLAC8L1, PLPPR3, PREX2, PRKN, PTCHD4, PTPRD, PXT1, RDH16, RET, RNF225, S100A9, SCGB1D2, SENP3, SERF1B, SMIM26, SMO, SOCS1, SPEM2, SPTA1, TAC3, TBC1D8B, TMEM156, TMEM213, TMPRSS2, TNIK, TSHR, TSPAN5, USP50, VMO1, WT1, ZNF32

Column: 43032_2019_95_MOESM3_ESM.xls-Down_geen-AccID
Caption: (XLS 98 kb)
Genes (403): AANAT, AASS, ABCA10, ABCA9, ABCB11, ABCC8, ABCG4, ACE, ADAM19, ADAM21, ADAMTS12, ADAMTS19, ADCY8, ADGB, ADGRE3, ADGRG4, ADGRG7, ADRA1D, ADRB3, AIF1, ALAS2, ALDH8A1, ALOX15B, ANKFN1, ANO5, APBB1IP, APCDD1, APOB, ARHGAP31, ARL4C, ARMCX1, ARMCX4, ARMS2, ASB15, ASTN1, ATP10A, ATP13A4, ATP5MGL, BCL2L15, BCL2L2-PABPN1, BEND2, BMP8A, BMPR1B, BTBD16, C10orf120, C1QTNF4, C3orf22, C4orf17, C7, CACNG5, CALR3, CAPN9, CATSPERQ, CATSPERT, CBR3, CCDC192, CCDC198, CCDC3, CCIN, CCR10, CD207, CDH19, CELF3, CFAP184, CFAP61, CFAP77, CFTR, CGB2, CHKB, CHL1, CHRM2, CHST1, CIMIP2C, CLEC4F, CNBD2, CNTN5, COL23A1, COL6A5, CPA5, CPNE5, CPXM2, CR1, CR1L, CRTAM, CRYBG2, CSHL1, CSRNP3, CST6, CTAGE1, CTSG, CXCL12, CYP7B1, CYTL1, DAB1, DAPL1, DDX4, DHDH, DNAI3, DOC2B, DRGX, DSG3, DTHD1, EBF4, EGFL6, EHD3, EIF4E1B, EPB41L3, EPHA4, EPO, EPS8L3, ERP27, EYA2, FAM3B, FAM9C, FCGRT, FLG2, FMN2, FRAS1, FUT7, GABRD, GABRR1, GAS2, GATA5, GCA, GDAP1L1, GJA5, GJE1, GNAT1, GNG14, GOLGA6A, GOLGA8S, GP2, GPIHBP1, GPR88, GPRC6A, GRHL3, GRIA2, GRIA4, GRK1, GYS2, GZMM, HAPLN2, HAS2, HDGFL1, HELT, HFM1, HHIP, HOXB9, HOXD13, HRH4, HSPB6, HTR1B, HTR6, HYDIN, ICAM3, IDO2, IGFBPL1, IL12A, IL23R, IL37, INSL3, IRX4, IRX6, ITGA9, ITGAD, ITK, ITPRID1, JAKMIP2, JHY, KCNH6, KCNQ3, KCNU1, KCNV1, KCTD8, KHDRBS3, KIR2DL1, KISS1R, KLHL10, KLK1, KLRC4, KLRF2, KPNA7, KRT26, KRT27, KRT34, KRT35, KRT36, KRT6C, KRT78, KRTAP10-9, KRTAP5-3, KRTAP9-8, L3MBTL4, LACTBL1, LARGE1, LARGE2, LAX1, LBHD2, LCN8, LCNL1, LILRB2, LIMS4, LIPK, LMOD3, LMX1B, LORICRIN, LRRC10, LRRC4C, LRRC66, LRRC8E, LRRD1, LRRIQ1, LRRK2, LRRN1, LTA, LVRN, LY9, LYPD5, MAGEA12, MATN1, MC4R, MDFI, MERTK, MGARP, MGAT4D, MMP13, MORC1, MORN5, MRGPRX3, MROH7, MS4A3, MSR1, MUC20, MYEOV, MYO1F, MYO3B, MYOM3, NANOS3, NCAN, NEUROD2, NHLRC4, NLGN1, NPIPA3, NR0B2, NR5A2, NUDT11, OAS1, OAS2, OCA2, OPN4, OR1B1, OR2M2, OR2T12, OR4A47, OR4C15, OR4C3, OR4D10, OR4F3, OR4K1, OR4K5, OR5AN1, OR5H1, OR5H2, OR8J1, OSM, OVCH1, PADI6, PAMR1, PARM1, PCDHGA2, PDLIM3, PDZK1IP1, PEAR1, PGLYRP2, PGM5, PI15, PIP, PKHD1L1, PLG, PON3, POSTN, POTEC, POTEH, POTEM, PPEF2, PPP1R42, PRAMEF10, PRAMEF17, PRAMEF2, PRB4, PRDM9, PRELP, PRKCG, PRM1, PROM1, PRSS37, PRSS51, PSG2, PTGFR, PTH1R, PTX4, PURG, RAB38, RAB43, RASAL1, RASGEF1B, RASGEF1C, RCSD1, RELN, RIMS1, RIPOR2, RPE65, RSPH1, RUBCNL, RXFP2, RXRG, SAMD9L, SBK3, SCEL, SEMG1, SEPTIN12, SERPINA10, SEZ6L, SFRP4, SH2D1B, SHANK1, SHISA6, SI, SLC15A1, SLC1A6, SLC1A7, SLC22A31, SLC26A7, SLC2A9, SLC51B, SLC5A4, SLC5A7, SLC6A20, SLCO1B1, SNX20, SPATA31A1, SPATA31A3, SPATA31A6, SPATA31D3, SPATC1, SPMAP2, SPRY4, SRMS, SSX2, ST8SIA2, STAR, STXBP6, SULT1C3, SUN3, SYN2, SYNDIG1L, SYT16, TAF1L, TEX13B, TGM5, THSD7B, TLX2, TM4SF5, TMC3, TMEM132D, TMEM171, TMEM196, TMEM235, TMEM54, TMPRSS15, TMPRSS7, TNFSF15, TNN, TRDN, TRIM51, TRIM64B, TRPC4, TRPV6, TSHZ3, TTLL13, TUBB4A, UGT2B11, UMOD, UNC13C, UNC5C, UTS2R, VSTM4, VWA3A, VWC2, WDR17, WDR87, WEE2, WNT10A, ZC2HC1B, ZDHHC21, ZFR2, ZIM2, ZMAT1, ZNF404, ZNF536, ZNF649, ZNF773, ZNF98

Column: 43032_2019_95_MOESM3_ESM.xls-Down_geen-symbol
Caption: (XLS 98 kb)
Genes (374): AANAT, AASS, ABCA10, ABCA9, ABCB11, ABCC8, ABCG4, ACE, ADAM19, ADAM21, ADAMTS19, ADCY8, ADGB, ADGRE3, ADGRG4, ADGRG7, ADRA1D, ADRB3, AIF1, ALDH8A1, ALOX15B, ANKFN1, ANO5, APBB1IP, APCDD1, APOB, ARHGAP31, ARL4C, ARMCX1, ARMCX4, ARMS2, ASB15, ASTN1, ATP10A, ATP13A4, ATP5MGL, BCL2L15, BCL2L2-PABPN1, BEND2, BMP8A, BMPR1B, BTBD16, C10orf120, C1QTNF4, C3orf22, C7, CACNG5, CALR3, CAPN9, CATSPERQ, CATSPERT, CCDC192, CCDC198, CCDC3, CCIN, CCR10, CD207, CDH19, CELF3, CFAP184, CFAP77, CFTR, CGB2, CHKB, CHL1, CHRM2, CHST1, CLEC4F, CNBD2, CNTN5, COL23A1, COL6A5, CPA5, CPNE5, CPXM2, CR1, CR1L, CRTAM, CRYBG2, CSHL1, CSRNP3, CST6, CTAGE1, CXCL12, CYP7B1, CYTL1, DAB1, DAPL1, DDX4, DHDH, DNAI3, DRGX, DSG3, DTHD1, EBF4, EGFL6, EHD3, EIF4E1B, EPB41L3, EPHA4, EPO, EPS8L3, EYA2, FAM3B, FAM9C, FCGRT, FLG2, FMN2, FRAS1, FUT7, GABRD, GABRR1, GAS2, GATA5, GCA, GDAP1L1, GJA5, GNAT1, GOLGA6A, GP2, GPIHBP1, GPRC6A, GRHL3, GRIA2, GRIA4, GRK1, GYS2, GZMM, HAPLN2, HAS2, HDGFL1, HELT, HFM1, HHIP, HOXB9, HOXD13, HRH4, HSPB6, HTR1B, HTR6, HYDIN, ICAM3, IDO2, IGFBPL1, IL12A, IL23R, IL37, INSL3, IRX4, IRX6, ITGA9, ITGAD, ITK, ITPRID1, JAKMIP2, JHY, KCNH6, KCNQ3, KCNU1, KCNV1, KCTD8, KHDRBS3, KIR2DL1, KISS1R, KLHL10, KLK1, KLRC4, KLRF2, KPNA7, KRT26, KRT27, KRT34, KRT35, KRT36, KRT6C, KRT78, KRTAP10-9, KRTAP5-3, KRTAP9-8, L3MBTL4, LACTBL1, LARGE1, LARGE2, LAX1, LCN8, LCNL1, LILRB2, LIMS4, LIPK, LMOD3, LMX1B, LRRC10, LRRC4C, LRRC66, LRRC8E, LRRD1, LRRIQ1, LRRK2, LRRN1, LTA, LVRN, LY9, LYPD5, MAGEA12, MATN1, MC4R, MDFI, MERTK, MGAT4D, MMP13, MORC1, MORN5, MRGPRX3, MROH7, MS4A3, MSR1, MUC20, MYEOV, MYO1F, MYO3B, MYOM3, NANOS3, NCAN, NEUROD2, NHLRC4, NPIPA3, NR0B2, NR5A2, NUDT11, OAS1, OAS2, OCA2, OPN4, OR1B1, OR2M2, OR2T12, OR4A47, OR4C15, OR4C3, OR4D10, OR4F3, OR4K1, OR4K5, OR5AN1, OR5H1, OR5H2, OR8J1, OSM, OVCH1, PADI6, PAMR1, PARM1, PCDHGA2, PDLIM3, PDZK1IP1, PEAR1, PGLYRP2, PGM5, PI15, PKHD1L1, PLG, PON3, POSTN, POTEC, POTEH, POTEM, PPEF2, PPP1R42, PRAMEF10, PRAMEF17, PRAMEF2, PRB4, PRELP, PRM1, PROM1, PRSS37, PSG2, PTGFR, PTH1R, PURG, RAB38, RAB43, RASAL1, RASGEF1B, RASGEF1C, RCSD1, RELN, RIMS1, RIPOR2, RPE65, RUBCNL, RXFP2, RXRG, SAMD9L, SEMG1, SERPINA10, SEZ6L, SFRP4, SH2D1B, SHANK1, SHISA6, SI, SLC15A1, SLC1A6, SLC1A7, SLC22A31, SLC26A7, SLC2A9, SLC51B, SLC5A4, SLC5A7, SLC6A20, SLCO1B1, SMIM7, SNX20, SPATA31A1, SPATA31A3, SPATA31A6, SPATC1, SPMAP2, SPRY4, SRMS, ST8SIA2, STAR, STXBP6, SULT1C3, SUN3, SYN2, SYNDIG1L, SYT16, TAF1L, TEX13B, TGM5, THSD7B, TLX2, TM4SF5, TMC3, TMEM132D, TMEM171, TMEM196, TMEM235, TMEM54, TMPRSS15, TMPRSS7, TNFSF15, TNN, TRDN, TRIM51, TRIM64B, TRPC4, TSHZ3, TUBB4A, UGT2B11, UMOD, UNC13C, UNC5C, UTS2R, VSTM4, VWA3A, VWC2, WDR17, WDR87, WEE2, WNT10A, ZC2HC1B, ZDHHC21, ZFR2, ZIM2, ZMAT1, ZNF404, ZNF536, ZNF649, ZNF773, ZNF98
